Paper: PMC8416934
Source: Rummagene, which extracts columns of genes from supplementary tables. Genes are given as human symbols even where the study used another organism, and not in the table's order.

Column: 4560.nxml--Marker
Caption: inguinal lymph nodes were also harvested for further analysis. Lymph nodes were suspended in **2**  Tumor exhaustion panelLive/DeadPD1TIGITTIM3NK1.1LAG3CTLA4CD45CD25CD3CD8CD4TruStain FcX
Genes (7): CD4 CD8A CTLA4 HAVCR2 LAG3 PTPRC TIGIT
